Paper: PMC10573497
Gene lists read by software from the paper's tables and supplementary files (Rummagene). Names were converted to human gene symbols, whatever the organism studied; row order is not kept.

Column: ijms-24-14877.nxml--Genes
Caption: for 1p36 status in the available datasets, and only GSE62564 has miR-124 expression data. **Table 2**  Univariable and COX regression analyses based on GSE62564. HR, hazard ratio; CI, confidence intervalHRAgeHigh riskNB stageALKLIN28BMYCNVAMP3miR-124
Genes (7): CDC42 CHD5 FBXO6 MAD2L2 ELF4 VAMP3 MYCN

Column: ijms-24-14877.nxml--Parameter
Genes (5): HR VAMP3 LIN28B MYCN ALK
